Paper: PMC12246319
Source: Rummagene, which extracts columns of genes from supplementary tables. Genes are given as human symbols even where the study used another organism, and not in the table's order.

Column: 12672_2025_Article_3123.nxml-Table_1-Characteristics
Genes (13): FLT3, IL33, HMOX1, HAVCR1, TXNRD1, STMN1, TFR2, MT3, MAFG, G6PD, SLC7A11, SRXN1, CAPG
